Paper: PMC7730394
Source: Rummagene, which extracts columns of genes from supplementary tables. Genes are given as human symbols even where the study used another organism, and not in the table's order.

Column: ijms-21-08998.nxml--Antibody
Genes (5): CD163, CD68, HMGB1, MAP1LC3B, MSR1
